Gene lists read by software from the paper's tables and supplementary files (Rummagene). Names were converted to human gene symbols, whatever the organism studied; row order is not kept.

Genes (9): VIM COL1A1 KRT18 COL3A1 GAPDH TJP1 FN1 CLDN1 MKI67
Column: cells-13-00605.nxml-Table_2-Gene

Paper: PMC11011990
